Paper: PMC9634979
Source: Rummagene, which extracts columns of genes from supplementary tables. Genes are given as human symbols even where the study used another organism, and not in the table's order.

Column: Suppl_TableS1.docx-0-Protein_biomarker
Caption: technique for specificity; after quality control26 slides were incubated with the primary antibodies (see **Supplementary Table S1**)  Supplemental data
Genes (6): IL6 CLDN5 CHRNA7 MMP9 GFAP OCLN
